Paper: PMC8416905
Source: Rummagene, which extracts columns of genes from supplementary tables. Genes are given as human symbols even where the study used another organism, and not in the table's order.

Column: Data_Sheet_1.docx-2-Gene_Name
Caption: on days 1 and 8. All piglets were fed a corn-and soybean meal-based diet (**Supplementary Table 1**)  Click here for additional data file
Genes (20): SLC6A1, IL10, GAPDH, IL6, TLR5, SLC6A13, TLR6, SLC6A11, IL22, TLR2, GAD2, IL1B, TLR4, IL4, IL2, SLC6A12, IL17A, GAD1, IL18, ACTB
